Paper: PMC9760933
Gene lists read by software from the paper's tables and supplementary files (Rummagene). Names were converted to human gene symbols, whatever the organism studied; row order is not kept.

Column: fnagi-14-1032401.nxml--Hub_gene; fnagi-14-1032401.nxml--Hub_gene_1; fnagi-14-1032401.nxml--Hub_crosstalk_genes
Caption: (Figure 12). MANSC1 was highly correlated with plasmacytoid dendritic cell in PD (Figure 13; **Table 8**)  The correlation between hub crosstalk genes and immune cells in periodontitis and Parkinson’s disease, respectivelyPeriodontitisRNASE6FMNL1TCIRG1PLAURMANSC1Parkinson’s disease
Genes (5): FMNL1, MANSC1, PLAUR, RNASE6, TCIRG1

Column: fnagi-14-1032401.nxml--Hub_IRRG
Genes (5): AQP9, C5AR1, CD14, CSF3R, PLAUR
